Paper: PMC10859500
Source: Rummagene, which extracts columns of genes from supplementary tables. Genes are given as human symbols even where the study used another organism, and not in the table's order.

Column: Data_Sheet_3.pdf-3-Unnamed_1
Genes (15): ALDH3A1, ANGPTL3, APOA1, DGAT2, ELOVL6, FAAH2, FADS1, FAXDC2, G6PD, GBGT1, MDH1, MLX, PGD, PNPLA2, SCD

Column: Data_Sheet_3.pdf-3-Unnamed_3
Genes (21): B3GNT4, B4GALT6, CCNB3, CDC20, CDK1, CHSY1, CKS1B, ELOVL5, ELOVL6, GNA13, GPD1, LPL, MSMO1, POLE, PPP1R3A, PTDSS2, PTTG1, SREBF2, ST3GAL1, ST8SIA5, TP53I3

Column: Data_Sheet_3.pdf-3-Unnamed_5
Genes (22): ALAS1, BUB1, CAPG, CCNB2, CCNE1, CDC45, CHEK1, COP1, DBH, DDO, E2F1, GAA, GPAT4, HGD, MCM3, MCM4, MCM5, MCM6, MIF, ORC5, SDS, SMAD3

Column: Data_Sheet_3.pdf-3-Unnamed_7
Genes (16): ACOX1, AUH, CFH, CTSB, DDC, DGLUCY, DMGDH, ENDOG, F13A1, GATM, HMGCS1, IL4I1, SETD7, TNFRSF1B, TRPV4, ZFYVE1

Column: Data_Sheet_3.pdf-4-Unnamed_0
Genes (26): ACAA2, ACTA2, ASAH1, B3GNT4, B4GALT2, B4GALT4, CHPF2, ECHS1, ECI1, ELOVL1, GAA, HADHA, HPSE2, MECR, MLX, PFKFB2, PIGC, PIGS, PIGT, PIGW, PIGX, PPP1R3A, SLC33A1, SMPD2, ST6GALNAC6, STARD3

Column: Data_Sheet_3.pdf-4-Unnamed_2
Genes (25): ABCA1, ABCC1, ABCG5, ABCG8, APOB, ASAH2, B3GALT5, DPP6, ENPP2, GPLD1, INPP4A, KNG1, LIPA, MLX, NCEH1, PFKFB3, PPARA, PPP1R3A, PSAP, PTEN, PTPN1, ST3GAL5, ST6GALNAC3, ST8SIA5, TBC1D4

Column: Data_Sheet_3.pdf-4-Unnamed_3
Genes (21): APC2, CCND3, CDC20, CDK1, CHAT, CHEK1, EI24, FASN, GPD1, GYS1, MCM5, ORC2, PERP, RPA3, S100A9, SMC1A, SMC2, UGCG, WEE1, ZBTB17, ZMAT3

Column: Data_Sheet_3.pdf-4-Unnamed_4
Genes (32): A2M, ACTR2, C3, C4A, C5, C6, CARD11, DAPK1, EIF5, F13A1, F8, IFNGR2, IL1R2, ITK, LCP2, MCL1, MLST8, MUC5B, PROS1, SERPINB2, SERPINC1, SERPIND1, SERPINF2, SKP1, TFPI, TGFBRAP1, THBD, TNFRSF21, TRAF6, TXNIP, UVRAG, VPS16

Column: Data_Sheet_3.pdf-5-Unnamed_1
Genes (10): ACACB, ALDH3A1, B3GNT5, G6PC1, GALC, LPAR6, LRP1, PPIP5K1, SLC35A2, TSC2

Column: Data_Sheet_3.pdf-5-Unnamed_3
Genes (8): ADPGK, AGPAT5, AGXT, CTSD, DPP6, GPI, LIPA, MGAT2

Column: Data_Sheet_3.pdf-5-Unnamed_7
Genes (9): CCNE1, F13A1, FCSK, LMNB1, PLA1A, SERPINB2, SGPP1, TRPA1, UGT8

Column: Data_Sheet_3.pdf-6-Unnamed_1
Genes (14): ACACB, DCXR, ECHS1, ENPP2, FCSK, G6PC1, LIPA, LPL, MCAT, PIKFYVE, PLB1, PPIP5K1, PSAP, TSC1

Column: Data_Sheet_3.pdf-6-Unnamed_5
Genes (17): AGXT, AKR1A1, CCNE1, CD82, DGAT2, DHCR24, DHCR7, ELOVL5, GRM7, LCAT, NAGA, PIGK, PIGQ, PPP1R3A, SGPL1, SHISA5, UGDH

Column: Data_Sheet_3.pdf-6-Unnamed_7
Genes (16): C1QB, C1QC, C8G, CASP10, CFH, F13A1, F3, LMNB1, MLKL, PLAU, PROC, SERPINB2, THBD, TLR3, TRPA1, VSIG4
